Source: Rummagene, which extracts columns of genes from supplementary tables. Genes are given as human symbols even where the study used another organism, and not in the table's order.

Genes (2028): A2ML1, AASDHPPT, ABCA1, ABCA13, ABCC3, ABCG4, ABHD10, ABHD17B, ABHD2, ABHD4, ABI1, ABI3BP, ABLIM1, ABLIM3, ACAA1, ACAT1, ACAT2, ACBD6, ACLY, ACO1, ACOT13, ACOT7, ACP2, ACP5, ACP6, ACSL1, ACSL3, ACSS2, ACTR6, ADAM12, ADAM19, ADAMTS1, ADAMTS15, ADAMTS6, ADAMTS7, ADAP1, ADAR, ADARB1, ADGRA3, ADGRE2, ADGRE5, ADGRF1, ADGRG6, ADGRL2, ADGRL4, ADIPOR1, ADIRF, ADNP, ADPRM, ADSL, ADTRP, AFG3L2, AGR2, AGRN, AGTPBP1, AHCY, AK4, AKAP12, AKAP13, AKNA, AKR1B1, AKR1C1, AKR1C2, AKR1C3, AKR1E2, ALDH18A1, ALDH1L2, ALDH3A1, ALDH3B1, ALDH3B2, ALDOC, ALG2, ALKBH3, ALKBH5, ALOX12B, ALOX5AP, ALPK1, ANAPC16, ANKRD22, ANKRD28, ANKRD35, ANKRD6, ANO7, ANO9, ANP32B, ANPEP, ANXA1, ANXA6, ANXA9, AOX1, AP1S3, AP3D1, AP3M2, APOBEC3D, APOBEC3F, APOBEC3G, APOC1, APOD, APOE, APOL1, APOL2, APOL3, APOLD1, AQP3, ARF6, ARFIP2, ARG2, ARHGAP32, ARHGAP44, ARHGDIA, ARHGEF18, ARK2C, ARL15, ARL3, ARL5B, ARL8A, ARLN, ARPC1B, ARPC5, ARSB, ARSD, ASNS, ASS1, ATF3, ATF4, ATF5, ATG10, ATG4A, ATG9B, ATIC, ATP10B, ATP10D, ATP12A, ATP13A2, ATP13A4, ATP6V0D2, ATP6V1C2, ATP8B1, ATRN, AXL, AZGP1, AZI2, B3GNT2, B3GNT3, B4GALNT3, B4GALT5, B9D1, BAG2, BAIAP2L2, BAMBI, BANF1, BARX2, BAZ2B, BBOX1, BCAS1, BCAT1, BCL11A, BCL2L11, BCL2L12, BDKRB1, BEST1, BET1, BEX2, BEX4, BGN, BHLHE41, BIN1, BIRC3, BLID, BMP1, BMP2, BMP4, BMPR1B, BNC1, BNIPL, BPGM, BPIFC, BST2, BTBD2, BTN3A1, BTN3A2, BTN3A3, BZW1, C12orf75, C19orf18, C1D, C1QBP, C1QTNF1, C1S, C1orf116, C1orf74, C2CD2, C3, C6orf132, C8orf34, CA1, CA5B, CA9, CAB39L, CABLES2, CACHD1, CACNA2D3, CACNB1, CACNB3, CACNG4, CACYBP, CADM1, CADPS2, CALD1, CALML3, CALR, CALU, CAMK2N1, CAPN14, CAPN3, CAPN6, CAPNS2, CAPRIN2, CARD11, CARS2, CASP14, CASP4, CASP5, CASZ1, CBLB, CBR1, CBS, CBX4, CBX6, CCBE1, CCDC102B, CCDC112, CCDC122, CCDC146, CCDC149, CCDC18, CCDC51, CCDC8, CCL2, CCL20, CCL22, CCNA1, CCNG1, CCNH, CD109, CD164, CD24, CD2AP, CD36, CD40, CD59, CD68, CD74, CD82, CD86, CDA, CDC123, CDC25B, CDC6, CDH11, CDH13, CDH2, CDH3, CDH8, CDIPT, CDK13, CDK14, CDK20, CDK2AP2, CDK4, CDK5R1, CDK6, CDKAL1, CDKL2, CDON, CDYL2, CEACAM1, CEACAM3, CEACAM5, CEACAM6, CEACAM8, CEBPG, CEP120, CEP295NL, CEP57, CEP70, CEP78, CEPT1, CERS4, CES3, CFAP20, CFAP36, CFAP68, CFH, CFI, CFL2, CFLAR, CGN, CHCHD7, CHML, CHMP3, CHMP5, CHPF2, CHST3, CHTF8, CIMAP3, CISD2, CITED2, CITED4, CIZ1, CKAP2, CKB, CKLF, CKMT1A, CKMT1B, CKS1B, CKS2, CLCA4, CLCN4, CLCN7, CLDN4, CLEC2B, CLGN, CLIP1, CLIP2, CLIP3, CLK1, CLMP, CLN6, CLNS1A, CLTB, CMBL, CMPK1, CMPK2, CMSS1, CMTM3, CNFN, CNGA1, CNKSR1, CNN1, CNNM4, CNTN1, CNTN3, CNTNAP3, CNTNAP3B, COBL, COBLL1, COL12A1, COL4A1, COL5A1, COL6A1, COQ6, COQ7, CORO1A, CORO1B, CORO2B, COTL1, COX7A2L, COXFA4L3, CPA4, CPA6, CPE, CPPED1, CPQ, CPSF4, CPVL, CRABP2, CRAT, CRCT1, CREB1, CREB3, CREB3L1, CREG1, CRELD2, CRISPLD1, CRNN, CRYZ, CSF1, CST3, CSTA, CSTB, CTDSPL, CTH, CTHRC1, CTNNAL1, CTNNBIP1, CTNS, CTPS1, CTSC, CTSD, CTSE, CTSK, CTSL, CTSV, CTTNBP2NL, CTXN1, CWF19L1, CWH43, CXCL1, CXCL10, CXCL11, CXCL14, CXCL16, CXCL17, CXCL2, CXCL3, CXCL5, CXCL8, CYB561A3, CYBRD1, CYC1, CYFIP2, CYLD, CYP1A1, CYP1B1, CYP3A5, CYP4F11, CYP4F12, CYP4F22, CYP51A1, CYSTM1, CYTH2, CYYR1, DAP, DAPP1, DARS2, DCAF16, DCAKD, DCBLD1, DCDC2, DDIT3, DDR2, DDX60, DECR1, DEFB1, DEK, DEMA1, DENND1B, DENND2C, DENND6A, DEPDC1B, DEPDC7, DGAT2, DGKA, DHCR7, DHFR, DHRS9, DHX58, DIAPH3, DISP1, DKC1, DKK4, DLG1, DLX5, DNAH11, DNAJA1, DNAJB9, DNAJC1, DNAJC10, DNAJC15, DNAJC3, DNAJC30, DNMT3B, DOCK5, DOCK8, DPF2, DPYSL2, DPYSL3, DRD2, DRG2, DSC2, DSC3, DSG1, DSG3, DSG4, DSP, DTD1, DTWD2, DTX3L, DUOX1, DUOX2, DUOXA1, DUSP10, DUSP6, DYNC1I2, DYNC1LI2, DYNLL1, DYNLL2, DYRK3, DYRK4, E2F7, EBP, ECD, ECHDC3, ECI2, ECM1, EDA2R, EDARADD, EDIL3, EDN1, EDNRA, EEA1, EEF1E1, EFNA3, EFNA5, EFNB1, EFTUD2, EGFR, EGLN1, EGR1, EGR2, EGR3, EHD3, EHF, EIF2AK2, EIF2AK3, EIF2AK4, EIF2S2, EIF2S3, EIF3B, EIF4EBP1, ELF3, ELF4, ELF5, ELK1, ELMO1, ELOVL1, ELOVL5, ELP3, EMB, EML4, EMP1, EMP3, EMX2, ENAH, ENC1, ENDOD1, ENG, ENPP5, EPAS1, EPB41L2, EPCAM, EPHB3, EPHX1, EPHX3, EPS8, EPS8L1, EPSTI1, ERAP2, ERBB3, ERCC1, ERCC2, EREG, ERH, ERI1, ERICH2, ERN1, ERO1A, ERO1B, ERP27, ERP44, ERVV-2, ETFDH, ETS2, ETV1, ETV3, ETV5, EVA1A, EVL, EVPL, EXOSC5, EXOSC8, EXT1, EYA1, EYA2, EYA4, EZR, F11R, F2RL1, F2RL2, F3, FA2H, FAABTP, FABP5, FADS1, FADS2, FADS3, FAH, FAM107B, FAM110A, FAM110B, FAM111A, FAM117A, FAM117B, FAM167A, FAM171B, FAM216A, FAM234A, FAM25A, FAM25G, FAM3D, FANK1, FAP, FASN, FBLN1, FBN1, FBXL14, FBXO16, FBXO25, FBXO27, FBXO3, FBXO32, FBXO38, FBXW8, FCHO2, FCHSD2, FDPS, FEN1, FERMT1, FETUB, FEZ1, FGF2, FGF5, FHIT, FHL1, FHL2, FHL3, FHOD3, FIGNL1, FILIP1L, FKBP11, FKBP14, FKBP5, FLG, FLI1, FLRT2, FLRT3, FLVCR2, FN1, FN3K, FNDC3A, FNDC4, FOCAD, FOLR3, FOXA1, FOXA2, FOXE1, FOXK2, FPR1, FRMD4A, FRMD4B, FRMD6, FRMPD4, FST, FSTL3, FTL, FUCA1, FUT2, FUT3, FUT8, FXYD3, FZD1, G0S2, G6PD, GAA, GABRE, GABRP, GAD1, GADD45B, GALE, GALNS, GALNT1, GALNT14, GALNT5, GAN, GANC, GAREM1, GATAD1, GBP1, GBP6, GCA, GCLC, GCLM, GCNT3, GCNT4, GCOM1, GDF15, GDPGP1, GET4, GFOD1, GFPT1, GIPC2, GJA1, GJB1, GJB2, GJB3, GJB4, GJB6, GLB1, GLCE, GLDC, GLI3, GLIPR1, GLIPR2, GLS, GLT8D2, GLTP, GLUL, GMPPA, GMPR, GNG11, GNPDA1, GOT1, GP1BB, GPC4, GPER1, GPHN, GPN1, GPR157, GPR176, GPR3, GPR39, GPRC5A, GPRC5C, GPRC5D, GPSM2, GPX2, GPX8, GRB7, GRHL1, GRHL3, GRPEL2, GSTM1, GSTM3, GSTM5, GSTO1, GSTO2, GTF2F2, GULP1, GZF1, HACD4, HADH, HAPLN3, HAS3, HBEGF, HCAR2, HCAR3, HDAC2, HELLS, HERC5, HERPUD1, HEXB, HEY1, HIBADH, HIF1A, HIGD1A, HIPK2, HKDC1, HM13, HMGB2, HMGCR, HMGCS1, HNRNPA2B1, HOMER1, HOMEZ, HOXA10, HOXA7, HOXB2, HOXB3, HOXB6, HOXB7, HOXB9, HOXD1, HOXD11, HOXD4, HOXD8, HPCAL1, HPGD, HPSE, HSBP1, HSD11B2, HSD17B11, HSD17B12, HSD17B2, HSD17B7, HSDL2, HSP90B1, HSPA13, HSPA2, HSPA5, HSPA9, HSPD1, HTR1D, ICAM1, ICMT, ID1, IDH1, IDI1, IDS, IER5, IFFO2, IFI16, IFI44, IFI44L, IFI6, IFIH1, IFIT1, IFIT3, IFITM1, IFITM2, IFNE, IFNLR1, IFRD1, IFT122, IFT38, IGF2, IGF2BP3, IGFBP2, IGFBP4, IGFBP7, IGFL1, IGSF11, IGSF9, IKZF2, IL12RB2, IL13RA2, IL17RD, IL17RE, IL18, IL18R1, IL1B, IL1R2, IL1RN, IL20RB, IL22RA1, IL23A, IL2RG, IL33, IL33R, IL36A, IL36B, IL4R, IL6, IL6R, IL6ST, IMMT, INA, INPP4B, INPP5F, INSIG1, INSR, INTU, IRAK1BP1, IRAK3, IRF1, IRF6, IRX5, ISG15, ISOC2, ISYNA1, ITGA2, ITGA5, ITGA6, ITGB3BP, ITGB5, ITGB8, ITPR1, ITPR3, ITPRIPL2, ITSN2, IVD, IVL, IVNS1ABP, JADE2, JAK1, JMJD4, JMJD7, JUP, KCNG1, KCNIP3, KCNJ15, KCNJ5, KCNMA1, KCNQ5, KDELR3, KDM1B, KDM2B, KDM7A, KHDRBS1, KIAA0513, KIAA1549L, KIF16B, KIF18A, KIF21A, KIFAP3, KITLG, KLF11, KLF4, KLF6, KLF8, KLF9, KLK1, KLK10, KLK11, KLK12, KLK13, KLK5, KLK6, KLK7, KLRC1, KLRC2, KPNA3, KPRP, KREMEN1, KRT1, KRT10, KRT13, KRT14, KRT15, KRT16, KRT18, KRT4, KRT6C, KRT75, KRT78, KRT80, KRTAP2-2, KYNU, L1CAM, LAMA1, LAMB1, LAMP3, LAPTM4B, LARP1B, LAT, LAYN, LBH, LCE3D, LCE3E, LCN2, LCP1, LDLR, LEMD1, LEPR, LEPROTL1, LETM2, LETMD1, LGALS1, LGALS3, LGALS3BP, LGALS9, LGALS9B, LGALSL, LGR5, LHFPL2, LHPP, LIMCH1, LIMS2, LINGO2, LIPH, LIPK, LMAN1, LMBR1L, LMBRD2, LMF2, LMO4, LMO7, LOX, LPAR5, LPCAT2, LPCAT3, LPCAT4, LPXN, LRG1, LRP8, LRRC58, LRRC8A, LRRC8C, LRRC8D, LRRN1, LRRN4, LSM8, LTBP1, LTBR, LY6D, LYN, LYPD3, LZTFL1, M1AP, MACC1, MACF1, MACROD2, MADD, MAGED4B, MAL, MAL2, MALL, MAN1A1, MANBA, MANEA, MANEAL, MANF, MAP2, MAP2K2, MAP2K6, MAP3K1, MAP3K12, MAP3K13, MAP3K8, MAPK10, MAPK3, MAPKAPK3, MAPRE2, MARCKSL1, MARK1, MAT2A, MBD4, MBNL2, MBOAT1, MBOAT2, MCOLN3, MCTP1, ME1, ME2, MED10, MED15, MEIS2, MEPCE, MEST, MEX3B, MFAP2, MFAP5, MFF, MFHAS1, MFSD1, MFSD6, MGAT2, MGST2, MIA3, MILR1, MINPP1, MIS12, MIS18A, MISP, MKNK2, MLH1, MLLT11, MLST8, MMAB, MME, MMP10, MMP2, MMP7, MMP9, MOB3B, MOCOS, MOK, MON1B, MORC4, MOSPD3, MOXD1, MPHOSPH9, MPI, MPP7, MPST, MPZL2, MRGPRD, MRGPRX3, MRPL17, MRPS11, MRPS17, MSANTD4, MSC, MSI2, MSLN, MSRB3, MST1R, MSTO1, MT1E, MT1F, MT1G, MT1H, MT1M, MT1X, MTAP, MTHFD1L, MTHFD2, MTHFR, MTHFS, MTIF2, MTM1, MTMR3, MTMR4, MTO1, MTSS1, MTUS1, MTX1, MUC1, MUC15, MUC16, MUC3A, MVD, MVK, MX1, MXD1, MXRA5, MXRA7, MXRA8, MYADM, MYBBP1A, MYCBP, MYD88, MYDGF, MYH14, MYLK, MYO1B, MYO5A, MYO5B, MYO5C, NAAA, NANOS1, NAP1L1, NAV2, NBAS, NBEAL2, NCAPD2, NCCRP1, NCF1, NCF2, NCKAP5, NDFIP1, NDFIP2, NDRG2, NDRG4, NDUFAF2, NDUFAF3, NEDD4, NEFL, NEK7, NEO1, NET1, NEXN, NFE2L3, NFIC, NFIL3, NFU1, NGEF, NHERF1, NIFK, NINJ1, NIPAL2, NIPAL4, NIPSNAP1, NLRP1, NMI, NNMT, NNT, NOB1, NOLC1, NOP56, NOP58, NPC1, NPIPA2, NPIPA8, NPNT, NPRL3, NPTXR, NQO1, NQO2, NR1D1, NR1D2, NR4A2, NRARP, NRCAM, NRG1, NRP2, NSDHL, NSMAF, NSUN5, NT5C3A, NT5DC1, NTM, NTN4, NTNG1, NUAK1, NUAK2, NUDT14, NUDT4, NUDT5, NUMBL, NUPR1, NXPE3, NYNRIN, OAS1, OAS2, OAS3, OCIAD2, OGFR, OGFRL1, OLFML2A, OPN3, OR4D2, ORAI2, ORAI3, ORC3, ORC4, OSBP2, OSBPL10, OSBPL11, OSTC, OSTF1, OTUD3, OVCH2, OVOL1, P2RX4, P2RY2, P3H2, P4HA1, PABPC4, PAFAH2, PAICS, PAK3, PALM, PALMD, PAMR1, PANX1, PAPPA2, PAQR5, PARP12, PARP14, PARP9, PARVB, PATL1, PATZ1, PAX8, PAX9, PBDC1, PCBP4, PCCB, PCDHB11, PCLO, PCSK6, PCSK7, PCSK9, PCYT1B, PCYT2, PDCD10, PDCD1LG2, PDCD6IP, PDE4C, PDE5A, PDGFB, PDIA4, PDIA5, PDIA6, PDK1, PDLIM2, PDP1, PDPN, PDPR, PDZK1IP1, PDZRN3, PECR, PEG10, PELI1, PELI3, PEPD, PER1, PER3, PERP, PEX6, PGBD5, PGF, PGK1, PGLYRP3, PGLYRP4, PGM2L1, PGM3, PGP, PHACTR2, PHACTR4, PHGDH, PHLDB1, PHLDB2, PHYHIPL, PHYKPL, PI3, PIGA, PIGN, PIK3C2A, PIK3C2G, PIK3CD, PIK3R1, PIK3R3, PIM1, PIM2, PIR, PITHD1, PITX1, PKD2, PKIA, PKP1, PLAC8, PLAT, PLAU, PLAUR, PLBD1, PLBD2, PLCB1, PLCE1, PLD3, PLD5, PLEKHA1, PLEKHA7, PLEKHG5, PLEKHG6, PLEKHH2, PLK2, PLOD1, PLPP3, PLPP4, PLPPR2, PLS1, PLS3, PLSCR1, PLTP, PMEPA1, PML, PMP22, PMPCA, PNLIPRP3, PNPLA3, PNPT1, POF1B, POGLUT1, POLD2, POLE4, POLR1E, POMGNT1, POMT1, POR, POSTN, POU2F3, PPARD, PPARGC1A, PPAT, PPIB, PPL, PPM1L, PPP1R12B, PPP1R13L, PPP1R3B, PPP2R3A, PPP4R1, PPT1, PRB2, PRDM1, PRDM10, PRDM16, PREB, PRELID2, PRKAA2, PRKAB1, PRKACB, PRKAG2, PRKCE, PRKCQ, PRKCZ, PRMT5, PRMT6, PRMT8, PROX1, PRPF19, PRR16, PRR5L, PRRG4, PRSS16, PRSS3, PSAT1, PSCA, PSG4, PSIP1, PSMA3, PSMD9, PSMG1, PSPC1, PSPH, PTAFR, PTGER4, PTGFRN, PTGS1, PTHLH, PTK6, PTP4A2, PTPN20, PTPN21, PTPN9, PTPRJ, PTPRM, PTPRU, PTRH2, PUDP, PYCR1, PYGO1, PZP, QPCT, QPCTL, QPRT, RAB11FIP1, RAB11FIP2, RAB12, RAB19, RAB1A, RAB1B, RAB25, RAB27A, RAB34, RAB36, RAB38, RAB3D, RAB43, RAB6B, RAB7B, RAD51C, RAD54L2, RAET1G, RAET1L, RAP1A, RAP1GAP2, RAPGEF5, RAPGEFL1, RARRES1, RASA1, RASAL2, RASGEF1B, RASGRF2, RASSF8, RAVER2, RBBP8, RBCK1, RBMS2, RBP1, RCBTB2, RCL1, RDH11, REEP6, REL, REV3L, RFC4, RFWD3, RFX7, RFXANK, RGCC, RGS2, RHBDL2, RHCG, RHNO1, RHOBTB1, RHOBTB2, RHOD, RHOF, RHOQ, RHOV, RHPN2, RILPL2, RIPK2, RLIM, RMND1, RNASET2, RNF103-CHMP3, RNF128, RNF141, RNF144B, RNF152, RNF19B, RNF213, RNF225, RNF41, RNFT1, RNLS, ROBO3, ROGDI, ROR1, ROR2, RPF2, RPL10A, RPL13, RPL22L1, RPL29, RPS3A, RPS6KA2, RPS8, RPTN, RPUSD1, RRAD, RRAGD, RRAS2, RRM1, RSL1D1, RTKN, RTKN2, RWDD2A, S100A10, S100A13, S100A7, S100A7A, S100A8, S100A9, S100P, S1PR5, SACK1A, SACK1F, SAMD4A, SAMD5, SAMD9, SAMD9L, SAMHD1, SARM1, SASH1, SAT1, SAT2, SATB1, SATB2, SBSN, SCARA3, SCARB1, SCD, SCD5, SCEL, SCFD2, SCGB1A1, SCLT1, SCML1, SCN9A, SCNN1A, SCNN1G, SCP2, SCYL1, SDC1, SDC2, SDC3, SDCBP2, SDHB, SDK2, SDR16C5, SDR39U1, SDSL, SEC13, SEC16A, SEC24D, SEC61A1, SEC63, SEL1L, SEMA3B, SEMA4D, SEMA5A, SEMA6A, SERINC3, SERINC5, SERPINA3, SERPINB1, SERPINB11, SERPINB13, SERPINB2, SERPINB3, SERPINB4, SERPINB7, SERPINB8, SERPINE1, SERPING1, SERPINH1, SESN1, SETX, SFR1, SFRP1, SFXN5, SGCE, SGIP1, SGPP2, SGTB, SH3BP1, SH3BP4, SH3D19, SH3RF2, SHC4, SHMT2, SHTN1, SIAH2, SIAH3, SIGMAR1, SIM1, SIM2, SIPA1L1, SIX1, SKAP1, SKIL, SLAIN2, SLAMF7, SLBP, SLC15A1, SLC15A2, SLC16A13, SLC16A4, SLC16A5, SLC16A9, SLC18B1, SLC1A4, SLC1A5, SLC1A6, SLC20A1, SLC23A2, SLC25A1, SLC25A36, SLC25A37, SLC25A38, SLC25A43, SLC27A2, SLC29A2, SLC2A12, SLC2A14, SLC2A3, SLC2A4RG, SLC2A9, SLC31A1, SLC31A2, SLC33A1, SLC35A3, SLC35B1, SLC35D1, SLC35F3, SLC35F6, SLC38A12, SLC39A14, SLC39A2, SLC3A2, SLC44A3, SLC44A5, SLC46A1, SLC46A3, SLC4A11, SLC5A1, SLC6A11, SLC6A14, SLC6A15, SLC6A2, SLC6A9, SLC7A1, SLC7A11, SLC7A5, SLC7A8, SLCO4C1, SLFN5, SLITRK6, SLK, SLPI, SLTM, SMAD3, SMAD7, SMAGP, SMIM24, SMPD2, SMTN, SMUG1, SMURF2, SNAPC1, SND1, SNRNP35, SNRPA1, SNRPN, SNTB1, SNX24, SOCS2, SOCS6, SOD2, SORL1, SORT1, SOWAHB, SOX15, SOX2, SOX4, SOX9, SP100, SP110, SP140L, SPAG1, SPAG4, SPARC, SPCS3, SPDEF, SPHK1, SPIN4, SPINK5, SPINK6, SPINK7, SPMAP2, SPMIP4, SPNS2, SPOCD1, SPP1, SPPL2A, SPRED1, SPRR1A, SPRR1B, SPRR2A, SPRR2B, SPRR2D, SPRR2E, SPRR2F, SPRR2G, SPRR3, SPSB1, SPTSSB, SPX, SQLE, SRA1, SRC, SRD5A3, SREBF1, SREK1IP1, SRGAP2, SRGAP3, SRP19, SRPX, SRPX2, SRXN1, SSC4D, SSH1, SSR1, SSR2, ST14, ST3GAL4, ST3GAL5, ST6GALNAC1, STARD4, STAT1, STAT2, STAT4, STC1, STC2, STEAP2, STEAP4, STIL, STK17A, STK38L, STK39, STMN1, STOX2, STRIP2, STT3A, STX12, SUCLA2, SUDS3, SULF1, SULF2, SULT2B1, SUPT6H, SUSD4, SVBP, SVIP, SWI5, SYDE1, SYNDIG1, SYNGR1, SYT1, SYTL2, TACSTD2, TAF1D, TAF9B, TAGLN, TAGLN2, TANC1, TAPBPL, TBC1D1, TBC1D2, TBL1X, TCEA1, TCEAL8, TCF4, TCF7L2, TCFL5, TCN1, TCN2, TCP11L2, TDRKH, TENM2, TEX261, TFAP2C, TFPI2, TGFA, TGFB2, TGFBR1, TGIF2, TGM2, TGM5, THAP10, THAP4, THAP5, THBS1, THBS2, THG1L, THNSL2, THOC3, THRAP3, TIA1, TIAM1, TIMM10, TIMM10B, TIMM9, TIMP1, TINCR, TJP3, TKT, TLL2, TLR2, TLR3, TM4SF1, TMC7, TMED5, TMED7-TICAM2, TMEM109, TMEM116, TMEM120A, TMEM128, TMEM132A, TMEM139, TMEM140, TMEM141, TMEM154, TMEM184A, TMEM200A, TMEM214, TMEM217, TMEM222, TMEM238, TMEM243, TMEM38B, TMEM40, TMEM41B, TMEM45A, TMEM45B, TMEM47, TMEM63A, TMEM64, TMEM79, TMEM86A, TMEM97, TMEM98, TMEM9B, TMOD3, TMPO, TMPRSS11A, TMPRSS11B, TMPRSS11D, TMPRSS11F, TMPRSS13, TMPRSS4, TMTC1, TNC, TNFAIP6, TNFSF10, TNIK, TOM1L1, TOM1L2, TOMM34, TOX2, TOX3, TP53AIP1, TP53I11, TPM1, TPM2, TPM4, TPMT, TRANK1, TRAPPC2L, TRAPPC8, TRIB1, TRIB3, TRIM22, TRIM24, TRIM25, TRIM29, TRIM44, TRIM59, TRIO, TRIP10, TRNP1, TRUB2, TSC22D1, TSC22D2, TSC22D3, TSKU, TSPAN13, TSPAN2, TSPAN5, TSPAN6, TSPAN9, TSPYL2, TST, TTC28, TTC39C, TTC7B, TTC9, TTLL12, TTYH3, TUBA1A, TUBA4A, TUBB3, TUBE1, TUFT1, TULP3, TXLNA, TXNDC12, TXNIP, TXNL4B, TXNRD1, TYSND1, TYW3, U2SURP, UBA7, UBB, UBE2J1, UBIAD1, UCHL1, UCHL3, UCK2, UCP2, UEVLD, UGCG, UGDH, UGGT2, UGT1A1, UGT2B7, ULK3, UNC5B, UPF3A, UPK1A, UPK1B, UPP1, USP10, USP11, USP18, USP2, USP36, USP40, USP53, USP54, USP6NL, UTRN, UXS1, VAC14, VAMP3, VAMP8, VCAN, VDR, VEGFA, VEGFB, VEZT, VGLL1, VGLL3, VIM, VIPR1, VKORC1, VPS37B, VPS37C, VPS4B, VSIG10L, VSNL1, VTCN1, WASF3, WDR19, WDR43, WDR91, WFDC12, WFS1, WIPI1, WNK4, WNT7A, XAF1, XDH, XG, XPOT, XPR1, YDJC, YIF1B, YOD1, YPEL3, ZBED8, ZBTB2, ZBTB20, ZBTB44, ZBTB7A, ZC3H12C, ZC3HAV1, ZC4H2, ZCCHC17, ZCCHC7, ZDHHC13, ZDHHC17, ZFAND1, ZFAND2A, ZFAND3, ZFP36, ZNF114, ZNF143, ZNF165, ZNF185, ZNF282, ZNF331, ZNF358, ZNF362, ZNF365, ZNF37A, ZNF382, ZNF440, ZNF486, ZNF528, ZNF608, ZNF619, ZNF622, ZNF703, ZNF704, ZNF736, ZNF750, ZNF75D, ZNF768, ZNF883, ZSWIM7, ZXDC
Column: 10522_2024_10126_MOESM1_ESM.csv--Gene_stable_ID

Genes (277): AAK1, ABI3, ACLY, ADCK5, AGT, AKR1B1, AKT1, ALOX15B, AR, ARPC1B, ASF1A, ASPH, ATF7IP, ATM, AURKA, AXL, BAG3, BCL6, BHLHE40, BLK, BLVRA, BMI1, BRAF, BRCA1, BRD7, BTG3, CAV1, CAVIN1, CBX7, CBX8, CCN1, CCND1, CDK1, CDK18, CDK2AP1, CDK4, CDK6, CDKN1A, CDKN1B, CDKN1C, CDKN2A, CDKN2AIP, CDKN2B, CEBPB, CENPA, CHEK1, CIP2A, CKB, CPEB1, CSNK1A1, CSNK2A1, CTNNAL1, CXCL1, CXCL8, DDB2, DEK, DGCR8, DHCR24, DHX9, DLX2, DPY30, DUSP16, DUSP3, E2F1, EHF, ENDOG, EPHA3, ERRFI1, ETS1, ETS2, EWSR1, EZH2, FASTK, FBXO31, FOS, FOXM1, FOXO3, FXR1, G6PD, GAPDH, GATA4, GKN1, GLB1, GNG11, GRK6, HDAC1, HDAC4, HEPACAM, HIVEP1, HJURP, HK3, HMGB1, HRAS, HSPA5, HSPB2, ID1, ID4, IFNG, IGFBP1, IGFBP3, IGFBP5, IGFBP6, IL1A, ING1, ING2, IRF3, IRF5, IRF7, ITGB4, ITPK1, ITPKB, ITSN2, KCNJ12, KDM4A, KDM5B, KL, KSR2, LATS1, LEO1, LGALS3, LIMA1, LIMK1, MAD2L1, MAGEA2, MAGOH, MAGOHB, MAP2K1, MAP2K2, MAP2K3, MAP2K6, MAP2K7, MAP3K6, MAP3K7, MAP4K1, MAPK12, MAPK14, MAPKAPK5, MARCHF5, MAST1, MATK, MCL1, MCRS1, MDH1, MECP2, MMP9, MOB3A, MORC3, MVK, MXD4, MYC, MYLK, NADK, NANOG, NDRG1, NEK1, NEK4, NEK6, NFE2L2, NINJ1, NOTCH3, NOX4, NR2E1, NTN4, NUAK1, OTX2, P3H1, PAK4, PATZ1, PBRM1, PCGF2, PDCD10, PDIK1L, PDPK1, PDZD2, PEBP1, PEX19, PIAS4, PIK3C2A, PIK3R5, PIM1, PKM, PLA2R1, PML, PMVK, PNPT1, POT1, POU5F1, PPM1B, PPM1D, PRKCD, PRKCH, PRMT6, PROX1, PRPF19, PSMB5, PSMD14, PTTG1, RAD21, RAF1, RB1, RBP2, RBX1, RNASEL, RPS6KA6, RSL1D1, RUNX1, RUVBL2, SELENOH, SENP1, SENP2, SENP7, SERPINE1, SFN, SGK1, SIK1, SIN3B, SIRT1, SIRT6, SIX1, SLC13A3, SLC16A7, SMARCA4, SMARCB1, SMG1, SMURF2, SNAI1, SOCS1, SOD1, SORBS2, SOX2, SOX5, SP1, SPIN1, SPOP, SRC, SREBF1, SRSF1, STAT5B, STK32C, STK40, SUPT5H, SYK, TACC3, TBX2, TERF2, TERT, TFAP4, TFDP1, TGFB1I1, TLR3, TMSB4X, TNFSF13, TNFSF15, TOP1, TP53, TP63, TPR, TRIM28, TRPM8, TXN, TXNIP, TYK2, UBTD1, USP1, VEGFA, VENTX, WNT16, WNT2, WRN, WT1, WWP1, XAF1, YAP1, YPEL3, ZFP36, ZMAT3, ZNF148
Column: 10522_2024_10126_MOESM3_ESM.csv--CellAge

Genes (1097): A1BG, A2M, AAMDC, AARS1, ABCC1, ABCF1, ABR, ACAP1, ACAP2, ACAT2, ACBD3, ACLY, ACO1, ACO2, ACOT7, ACOT9, ACSL4, ACTA2, ACTB, ACTBL2, ACTC1, ACTN1, ACTN4, ACTR1B, ACTR2, ACTR3, ADAM10, ADAM9, ADD1, ADH5, ADSL, ADSS2, AEBP1, AGAP3, AGRN, AHCY, AHNAK, AHSG, AIMP1, AIP, AK2, AKAP12, AKR1A1, AKR1B1, AKR1C4, ALB, ALCAM, ALDH1A1, ALDH1B1, ALDH1L2, ALDOA, ALDOC, ALYREF, ANP32B, ANPEP, ANXA1, ANXA11, ANXA2, ANXA3, ANXA5, ANXA6, AOC3, AP2A1, APEH, API5, APLP2, APOA1, APOC3, APOD, APP, ARCN1, ARHGDIA, ARHGEF12, ARPC1B, ARPC2, ARPC3, ARPC4, ARPC5, ASCC3, ATF7IP, ATIC, ATOX1, ATP1A1, ATP2A3, ATP2B4, ATP5F1A, ATP5F1B, ATP5PB, ATP6AP1, ATP6V1B1, ATP6V1C2, ATRN, AUH, AURKAIP1, B2M, B4GALT1, BAG3, BASP1, BAX, BCAT1, BCL2L13, BGN, BID, BLZF1, BMS1, BOLA2, BSG, BST1, BTD, BTK, C1R, C1RL, C1S, C3, C4A, C7, C9orf152, CAB39, CALD1, CALM1, CALR, CALU, CAMK2B, CAND1, CAND2, CANX, CAP1, CAPG, CAPN2, CAPNS1, CAPZA1, CAPZA2, CAPZB, CARS1, CASP12, CAVIN1, CBR1, CBR3, CBX3, CC2D1B, CCL3, CCN1, CCN2, CCT2, CCT3, CCT4, CCT5, CCT6A, CCT7, CCT8, CD109, CD44, CD59, CD81, CDA, CDC34, CDC37, CDH13, CDH2, CDK16, CDS2, CDV3, CFH, CFHR2, CFI, CFL1, CFL2, CHD4, CHMP4A, CKAP4, CKB, CLASP1, CLASP2, CLEC11A, CLEC3B, CLIC1, CLIC4, CLIC6, CLPX, CLTA, CLTC, CLU, CLUH, CMTM6, CNN2, CNN3, CNOT12, CNPY2, COG1, COL12A1, COL15A1, COL18A1, COL1A1, COL1A2, COL3A1, COL4A1, COL4A2, COL5A1, COL5A2, COL6A1, COL6A2, COL6A3, COL7A1, COLGALT1, COMP, COMT, COPA, COPB1, COPB2, COPE, COPG1, COPS8, COQ6, CORO1B, CORO1C, COTL1, CPNE1, CPOX, CPQ, CPSF1, CPTP, CRIP2, CSE1L, CSNK1A1, CSPG4, CSRP1, CSRP2, CST3, CST4, CSTB, CSTF2T, CTHRC1, CTPS1, CTSA, CTSB, CTSC, CTSD, CTSL, CTSZ, CTTN, CTTNBP2NL, CUTA, CXCL1, CXCL5, CXCL8, CYB5R3, CYCS, CYFIP2, DAG1, DARS1, DARS2, DBI, DBN1, DCD, DCN, DCTN2, DDAH1, DDX19A, DDX39A, DENND4A, DHFR, DIDO1, DMGDH, DNAJC8, DNASE2, DOCK11, DOCK8, DPP4, DPP7, DPYS, DPYSL2, DPYSL3, DST, DSTN, DYNC1H1, DYNC1I2, DYNLRB2, ECD, ECM1, EEF1A1, EEF1B2, EEF1D, EEF1G, EEF2, EFEMP1, EFEMP2, EFNB1, EGF, EHBP1, EHD1, EHD2, EHHADH, EIF2S1, EIF2S3, EIF3A, EIF3B, EIF3C, EIF3D, EIF3F, EIF4A1, EIF4A2, EIF4EBP1, EIF4G1, EIF4G2, EIF4G3, EIF4H, EIF5A, EIF6, ELAVL1, ELOB, ELOC, EMILIN1, ENO1, ENO2, ENO3, ENPP2, EPB41L2, EPM2AIP1, EPRS1, ERCC6L, ERO1A, ERP44, ESD, ESYT1, ESYT2, ETFA, ETHE1, EXOC3L4, EZR, F10, F2, F3, F5, FAH, FAM3C, FASN, FBL, FBLN1, FBLN2, FBLN5, FBN1, FBN2, FBP1, FBXL18, FDPS, FERMT2, FHL2, FHOD1, FKBP10, FKBP14, FKBP1A, FLNA, FLNB, FLNC, FN1, FRYL, FSCN1, FSTL1, FTCD, FTSJ3, FUBP1, FUCA2, FUS, FYN, G6PD, GAA, GALNS, GALNT2, GALNT5, GANAB, GAPDH, GAS6, GBE1, GC, GDF15, GDI1, GDI2, GFM1, GGH, GLO1, GLRX, GLRX3, GLUD1, GLYR1, GM2A, GMPPB, GNAI2, GNB1, GNB2, GNL2, GNPTG, GNS, GOLGA1, GOLGB1, GOT1, GP5, GPC1, GPI, GPLD1, GPX1, GREM1, GRIP1, GRN, GRPEL1, GSN, GSTO1, GSTP1, GSTT1, GTF2F2, GTF3C5, H2AC4, H2BC11, H2BC12, H4C1, HADHA, HARS1, HBA1, HBD, HEXA, HEXB, HGFAC, HINT1, HK1, HK2, HLA-A, HLA-B, HLA-C, HMGA1, HMGB1, HMGB3, HMGN2, HNRNPA1, HNRNPA2B1, HNRNPA3, HNRNPAB, HNRNPC, HNRNPD, HNRNPDL, HNRNPH1, HNRNPH3, HNRNPK, HNRNPL, HNRNPR, HNRNPU, HP, HRAS, HSD17B4, HSP90AA1, HSP90AB1, HSP90B1, HSPA4, HSPA4L, HSPA5, HSPA6, HSPA8, HSPA9, HSPB1, HSPD1, HSPE1, HSPG2, HSPH1, HTRA1, HUWE1, HYPK, IARS2, ICAM1, ICAM5, IDH1, IDH3B, IFI35, IGF2, IGFBP2, IGFBP3, IGFBP4, IGFBP5, IGFBP6, IGFBP7, IL18, ILF3, ILK, IMMT, IMPA1, IMPDH2, IPO5, IPO9, IQGAP1, IRF5, IRS2, ISOC1, ITGA2, ITGA3, ITGA5, ITGAV, ITGAX, ITGB1, ITGB3, ITIH2, ITIH3, ITM2B, ITPR1, JPT1, KANK2, KHSRP, KIAA0930, KIAA1671, KIF1B, KIF5B, KLC1, KLF4, KPNA1, KPNB1, KRT1, KRT10, KRT14, KRT16, KRT17, KRT2, KRT5, KRT6A, KRT7, KRT73, KRT77, KRT78, KRT86, KRT9, LACTB, LAD1, LAMA4, LAMA5, LAMB1, LAMB2, LAMC1, LAMC2, LAMP1, LAMP2, LAP3, LARP7, LASP1, LDHA, LDHAL6B, LDHB, LDLR, LGALS1, LGALS3, LGALS3BP, LIMA1, LMAN1, LMAN2, LMNA, LMNB1, LMNB2, LNPEP, LOX, LOXL2, LRBA, LRP1, LRP8, LRPPRC, LRRC47, LRRC59, LSM3, LTA4H, LTBP1, LTBP2, LTBP4, LTF, LUM, MACF1, MAMDC2, MAN2B1, MAN2B2, MANBA, MANF, MAP1B, MAP2, MAP3K9, MAP4, MAP4K4, MAPK14, MAPRE1, MASP1, MAT2A, MATR3, MDH1, MDH2, MFAP4, MFAP5, MFGE8, MIF, MINPP1, MLLT1, MMP1, MMP14, MMP2, MMP3, MMP9, MOB1B, MORC3, MOS, MOXD1, MRC2, MRPL53, MRPS5, MRTO4, MSH2, MSN, MT2A, MTHFD2, MTMR12, MTMR3, MTPN, MTREX, MUC13, MVD, MVP, MXRA5, MYDGF, MYH10, MYH14, MYH3, MYH7, MYH9, MYL12B, MYL6, MYL9, MYO1B, NAA25, NACA, NAGLU, NAMPT, NANS, NAP1L1, NARS1, NCF2, NCOA5, NDRG1, NEDD1, NEDD8, NEFL, NEK1, NELFCD, NES, NIBAN2, NID1, NID2, NME1, NME2, NNMT, NOMO3, NONO, NOP14, NPC2, NPEPPS, NPM1, NR3C1, NRDC, NRP1, NSF, NT5E, NUCB1, NUCB2, NUCLEOLIN, NUDT5, NUFIP2, NUMB, NUP155, NUP85, NUP93, NUTF2, OPTN, OTUB1, P3H1, P4HA1, P4HA2, P4HB, PA2G4, PABPC1, PAFAH1B1, PAFAH1B2, PAFAH1B3, PAFAH2, PAICS, PAIP1, PALLD, PANK2, PARK7, PARVA, PC, PCBP1, PCBP2, PCCA, PCDH1, PCMT1, PCNA, PCOLCE, PDAP1, PDCD5, PDCD6IP, PDIA3, PDIA4, PDIA6, PDLIM1, PDLIM4, PDXK, PEA15, PEBP1, PEPD, PFDN1, PFDN2, PFDN6, PFKP, PFN1, PGAM1, PGD, PGGT1B, PGK1, PGLS, PGM1, PGM3, PHB1, PHC2, PHGDH, PHPT1, PIGK, PIN1, PKM, PLAT, PLAU, PLAUR, PLEC, PLEKHA7, PLG, PLIN3, PLOD1, PLOD2, PLOD3, PLS3, PLSCR3, PLTP, PNP, PON2, POSTN, POTEE, POTEF, PPA1, PPAT, PPFIBP1, PPIA, PPIB, PPID, PPIH, PPIP5K2, PPP1CC, PPP1R14B, PPP1R18, PPP2R1A, PPP6C, PRCP, PRDX1, PRDX2, PRDX3, PRDX4, PRDX5, PRDX6, PRELP, PRKAG3, PRKAR1A, PRKAR2A, PRKCSH, PRMT1, PRNP, PROCR, PRODH2, PRPF38A, PRPF8, PRPS2, PRSS1, PRSS2, PRSS23, PSAP, PSMA1, PSMA2, PSMA3, PSMA4, PSMA5, PSMA6, PSMA7, PSMB1, PSMB2, PSMB3, PSMB6, PSMC2, PSMC5, PSMC6, PSMD2, PSMD6, PSMD8, PSME1, PTBP1, PTGES3, PTGR1, PTK7, PTMS, PTPN13, PTPRK, PTX3, PUM2, PVR, PXDN, PYGB, QPCT, QPRT, QSOX1, RAB10, RAB11A, RAB1A, RAB2A, RAB38, RAB5C, RAB7A, RABEP2, RAC1, RACGAP1, RACK1, RAD23A, RAD23B, RAD50, RALBP1, RAN, RANBP1, RAP1B, RASA3, RB1, RBBP4, RBM3, RBM7, RBMS2, RBP4, RCN1, RCN2, RCN3, REXO2, RHOA, RHOC, RIC8B, RICTOR, RNASE4, RNASET2, RNH1, RNPEP, RNPS1, RPL10, RPL10A, RPL11, RPL12, RPL18, RPL18A, RPL19, RPL21, RPL23, RPL30, RPL36, RPL4, RPL6, RPLP0, RPLP1, RPLP2, RPS10, RPS11, RPS12, RPS13, RPS14, RPS16, RPS18, RPS19, RPS21, RPS25, RPS27A, RPS28, RPS29, RPS3, RPS4X, RPS4Y1, RPS5, RPS6, RPS7, RPS8, RPS9, RPSA, RRBP1, RRM2, RRM2B, RSF1, RTCB, RTRAF, RUVBL1, RUVBL2, S100A11, S100A16, S100A4, S100A6, S100A7, SAMD4A, SART1, SCAMP3, SCRN1, SDAD1, SDF4, SEC13, SEC22B, SEC23A, SEMA7A, SERBP1, SERPINA1, SERPINA7, SERPINB2, SERPINE1, SERPINE2, SERPINF1, SERPINF2, SERPING1, SERPINH1, SET, SETD3, SF3B1, SF3B3, SFPQ, SH3BGRL, SH3BGRL3, SH3BP4, SHCBP1, SIL1, SLC2A1, SLC33A1, SLC39A14, SLK, SMARCA4, SMPD1, SMS, SMTN, SND1, SNRNP200, SNRPD3, SNX18, SNX9, SOD1, SOD2, SOD3, SORBS3, SORD, SPARC, SPECC1L, SPIN1, SPOCK1, SPTAN1, SPTBN1, SRI, SRP72, SSB, ST13, STAT1, STC1, STC2, STIM2, STIP1, STMN1, SUB1, SUCLA2, SULT1B1, SUMF2, SUMO1, SUMO3, SURF2, SYNCRIP, SYNPO, TAGLN, TAGLN2, TALDO1, TANC1, TBC1D4, TBC1D7, TBCA, TCAF1, TCP1, TF, TFG, TFPI2, TFRC, TGFB1, TGFBI, THBS1, THBS2, THOC5, THUMPD1, THY1, TIMP1, TIMP2, TKT, TLN1, TMEM259, TNC, TNPO1, TOMM34, TOMM70, TOP1, TOR1AIP1, TPBG, TPD52L2, TPI1, TPM1, TPM2, TPM3, TPM4, TPP1, TPT1, TRAP1, TRAPPC6B, TRIM4, TRRAP, TSN, TSPAN9, TUBA1A, TUBA1B, TUBA1C, TUBAL3, TUBB, TUBB1, TUBB2A, TUBB3, TUBB4A, TUBB4B, TUBB6, TUBB8, TUFM, TWF1, TWF2, TWSG1, TXLNA, TXLNG, TXN, TXNDC17, TXNDC5, TXNL1, TXNRD1, TYMS, UBA1, UBA6, UBB, UBE2D3, UBE2N, UBE2V1, UBR4, UCHL1, UCHL3, UFD1, UGDH, UGP2, UPF2, UQCRB, URB1, USF2, USP14, USP5, UTRN, VAMP3, VARS1, VASN, VASP, VAT1, VBP1, VCAN, VCL, VCP, VGF, VILL, VIM, VPS33B, VPS35, VPS39, VWA8, WARS1, WDR1, WDR37, XPNPEP3, XPO1, YBX1, YEATS4, YWHAB, YWHAE, YWHAG, YWHAH, YWHAQ, YWHAZ, ZCCHC3, ZNF750, ZNG1F, ZYX
Column: 10522_2024_10126_MOESM3_ESM.csv--SASP

Genes (19): BCL2, BCL2L1, BST1, CDKN1A, CHEK1, EEF2, EFNB1, EFNB3, GSK3B, HIF1A, MCL1, MKRN1, PDGFB, PIK3CD, PPM1B, PTK2, SERPINB2, SERPINE1, SRC
Column: 10522_2024_10126_MOESM3_ESM.csv--SCAPs

Genes (270): ABCC4, ACE, ADA, ADA2, ADAMTSL1, ADARB1, ADARB2, ADIPOQ, ADRB2, AFG1L, AGER, AGT, AGTR1, AIF1, AKAP10, AKT1, AKT3, ANGEL1, AOPEP, APBB2, APOA1, APOA4, APOB, APOC1, APOE, ASIC2, ATM, ATRIP, ATXN7L3B, BABAM2, BHLHE41, BTBD19, BTBD9, BTG3, BTNL2, C2, CACNA1C, CADM1, CAMK4, CAMTA1, CARS1, CASP5, CCDC85A, CCDC88C, CCL5, CDH4, CDK14, CDK6, CDKN1A, CDKN2B, CEMIP2, CEP128, CERS1, CETP, CGNL1, CHIT1, CHLSN, CHST11, CLSTN2, CLYBL, CPB2, CSF1R, CSMD3, CTNNA2, CTNNA3, CTNND2, CYP19A1, CYP1B1, DBT, DCPS, DLD, DLGAP5, DNAAF9, DOCK2, DOCK8, DRD4, DZIP3, EBF3, EEF1AKMT3, EGFR, EIF4E3, ENOX1, EPB41L4B, EQTN, ERCC2, ERGIC1, ESR1, ESRRG, EXO1, F7, FAS, FGFR1, FHIT, FOXO1, FOXO3, FOXO4, GATA4, GBA3, GH1, GHRHR, GHRL, GHSR, GPC6, GPX1, GSG1L, GSR, GSTT1, GSTZ1, H2AX, HFE, HMOX1, HP, HPCAL1, HRAS, HS3ST3B1, HSPA14, HSPA1A, HSPA1B, HSPA1L, HTR1F, IFNG, IGF1R, IGF2, IGF2R, IL10, IL12A, IL18, IL6, INS, INSR, IRS2, ITGA1, ITGB3, KCTD1, KIF13B, KL, KLRF1, LARGE1, LINGO2, LMNA, LMX1B, LRP1B, LY6G6F, LY86, LYN, LYPLAL1, MAP3K7, MEFV, METTL1, MLH1, MRTFA, MSTN, MT-ATP8, MT-ND2, MT-ND5, MT1A, MT2A, MTR, MTTP, MYO9B, MYT1L, NAV2, NBEA, NCAM2, NDUFS1, NFKB1, NHERF2, NLRC5, NOS1, NR3C1, NT5DC1, OGDH, PARVG, PAX4, PCNX2, PCSK1, PGPEP1, PHYHIP, PICALM, PIK3CA, PITPNM3, PKNOX2, PLEKHA7, PLXNA4, POLB, PON1, POT1, PPARG, PPP2R2B, PPP2R2C, PREX1, PRKN, PROM1, PTAR1, RAD23B, RAD51B, RAD51D, RAD52, RARB, RNF145, RUNX3, RYR3, SDC4, SEMA4A, SEMA6A, SERPINE1, SGK1, SGK3, SGSH, SH2D4A, SIRT1, SIRT3, SIRT6, SLC25A21, SLC25A27, SLC4A4, SLC6A4, SLC6A7, SOCS2, SOD2, SORCS1, SORCS2, SSTR3, STK24, SULT1A1, SUMF1, SVEP1, SYNE1, SYT13, TAFA5, TAS2R16, TBL1XR1, TBXAS1, TENM4, TENT4B, TERT, TGFA, TGFB1, TH, TLR4, TMEM151B, TNF, TNFRSF11A, TNFSF8, TOMM40, TOX, TP53, TRIM25, TSFM, TTC27, TTC6, TTR, TUSC3, TXNRD1, UBE2H, UBE4B, UCP1, UCP2, UCP3, VEGFA, WDR72, WRN, WWOX, XDH, XKR6, XRCC5, YTHDF2, YWHAG, ZBTB20, ZWINT
Column: 10522_2024_10126_MOESM3_ESM.csv--Longevity

Paper: PMC11486819 (part 2 of 3)
